Source: Rummagene, which extracts columns of genes from supplementary tables. Genes are given as human symbols even where the study used another organism, and not in the table's order.

Genes (375): BIRC7 HORMAD1 RFLNB SYT2 TRPM2 CCKBR DAB1 ATP1B2 PRKCQ CLDN10 OTOP3 SPON2 ACR KCNMA1 DVL3 CLCN6 MDGA1 NEK9 BANF1 CELA1 UCP3 SAV1 PTPRN MATN4 SH3RF2 PCDHA3 SLC7A9 FAM219A ME1 RAB15 SLAMF8 COL14A1 C1orf105 ZNF575 CNTNAP2 EPS8L3 TMT1A TMPRSS3 ZDBF2 SORT1 KCNA5 PPP1R16B COL11A2 FGD3 PHLDB1 STK4 OSBP2 TRIM54 CYBRD1 CELF2 DLAT KLHL23 GAL KCND3 ENPP6 C7 TMEM79 KCNH2 TNRC6A MMP16 ANXA13 FMOD ADO CPXM2 TPSG1 FGD4 CRX ABCA4 KCNIP4 F2RL1 KLF1 SIPA1L2 CARMIL1 SERINC2 SYCE2 KCNAB1 PDGFRL LRRC2 ZZEF1 SLC24A1 CDK10 MTHFR POU2F3 VAMP1 SPATA21 TUSC3 CEND1 THOP1 TM4SF5 WFIKKN1 BCAS1 GJA9 TSPEAR C11orf16 TBX19 OLIG3 DRD4 SLC32A1 ZNF438 ANKRD52 XYLT1 ARL9 SENP2 EPDR1 GRIN2C MINK1 B3GAT1 MUC4 MLIP DNAH2 RPS20 ADRA1A PADI1 CNGA4 DKK3 KCNS2 PLA2G5 SEC31B ETNK1 RIMKLA HTR2A FADS2 DOP1B BOC PSMD5 GUCY1A1 SCN4B DMTN KIF13B DNAH5 USP34 ALDH3A1 DIS3L2 ALKBH4 TCHP RNF157 WWOX KIF1A AACS PPP1R12B SLIT1 GALR3 SGCD SNX18 MARVELD2 SHBG RHBDF1 FAM53B SHROOM3 PEX5L DRD2 RAI1 LIN7B FBXO36 RBP1 CASR PFN3 FGF14 FBXO15 KREMEN1 ABCF2 RHBDF2 PAIP2 MAPDA RAX RHBDD1 ATXN2L AIPL1 CDIN1 CNKSR1 STAC2 ANK3 ORMDL3 KARS1 PAQR9 PLB1 CNGA1 FOXR1 PCDHA4 SLC6A2 RPH3A CNFN POU6F1 CS SERPINE2 ACTL6B ROPN1B LRRC18 NT5DC3 ASRGL1 NPLOC4 SNCAIP PRKN ELL3 ANKRD22 LTA HPSE2 ATL1 CFAP100 CACNA1H CKMT2 PAG1 BTBD16 OLFML2B MIER3 PI4KA HAO1 ANKRD42 ATP4A PAX8 MOGAT2 USHBP1 DYNLRB2 FDFT1 PLA2G2E TRIM31 PDE5A TBX4 USP43 FADS1 SORCS2 ZMAT4 DXO SNCG ZSCAN25 ANO2 EPHA8 NFASC PRSS22 CD37 TRPM1 TYRO3 TMEM204 COL23A1 HRH3 TMEM176B ARL4D STC1 PLIN1 SPON1 DOP1A ATCAY CFAP418 PHKG1 C11orf42 MGAT5 WNK2 KCNK10 ACLY TEKT5 KCNAB2 LRRC61 BCL2L15 OR2C1 PIP5K1B PTGIS FOLR1 WNT11 OPN1SW AKAP3 PLPP6 FES FHIP1B FAM3B ZNF507 CPNE7 GPR149 SCNN1B RAB3C ETV2 FLT4 DAAM2 RBPJL EGLN3 LTBP1 NPTXR PLCH2 PCDHA5 GET1 ST8SIA1 SESN3 MT4 NKX2-1 VSIG8 HAS3 TEKT3 PPM1E VXN CAMK2N2 FSTL4 SH3TC2 RASGRP4 MT3 RIMBP2 NPR1 HSD17B3 RTN4R CLMN LIPA CFAP43 BDKRB2 ACTC1 IL12B TEAD2 RNF32 FSTL1 IL24 COX10 ZSWIM4 EPS8L1 TRIM9 PLAGL1 CAMK1D DNAH7 ZFYVE28 AQP2 MSMO1 CDH22 MARVELD3 GPSM1 IL11 CTHRC1 MGP MATN1 RND2 CCDC87 MCF2L ARID1B ZNF583 CYFIP2 MISP MAPKBP1 TTC12 ACHE ACAT2 BACE1 TRIB2 CPE GPC5 PDGFRA CLGN CATSPER1 PLA2G2A ARHGEF12 PADI3 CACNA1G SLC16A13 SH2D4B CREB5 PAQR6 TELO2 BAIAP3 TRAM2 TRIP11 PTPN4 MYH11 TMEM176A CRIM1 CCL28 GALNT2 DYRK1A ECHDC1 KCNS3 CACNG6 MAPK8IP3 ART5 PCDHA6 P2RX6 SELE PLSCR4 TM4SF20 LAG3 MSH3 SENP3 AHNAK
Column: pcbi.1000616.s021.xls-Table_S3-Unnamed_1
Caption: previously identified from a liver expression study were used [28]. There were 395 genes (**Table S13**)  List of 395 candidate lipid-associating genes by integrating GWA results, cis eSNP and conserved co-expression modules. RefSeq IDs, symbols and chromosomal location for each gene are shown in the table.(0.06 MB XLS)  Click here for additional data file

Paper: PMC2787626
